Gene lists read by software from the paper's tables and supplementary files (Rummagene). Names were converted to human gene symbols, whatever the organism studied; row order is not kept.

Genes (102): PPP1R10 CFTR SCG5 SLC41A3 IRF2BPL CRLF1 SLC22A1 RPL14 PLA2G4D UPK1B MICA HOMEZ SLC67A1 XRN1 NCOA6 OR3A1 CHID1 ATP13A5 GBP7 ASB10 EPHA5 SERPINB1 CCDC61 USHBP1 RNF225 PHLDB2 SGIP1 AURKB KCTD1 CLEC12A ZNF726 POLR3H FUS ZNF467 DDX1 ASPN FAM131C SFI1 VEZF1 IPO4 PRF1 PHF24 OCEL1 NUBP2 AGRN TERF1 WIPF2 MTCL3 GNL3 BCAR1 ZNF492 MALRD1 ANKRD2 MCOLN2 ZSCAN10 POU4F2 ALG8 ENPEP COL16A1 NOTCH4 MTCH2 RNASET2 EDN2 ARID4A ZNF316 PCARE EEA1 TMEM67 VPS35L ADAMTS1 SFRP2 UROC1 SNAPC3 KRT76 WDR87 RPL3L LCNL1 PKM GGTLC2 ZNF343 CRYL1 PI4KA PHLPP1 ZNF534 USP40 TRIM7 SLC25A5 FAM90A1 ATRN ATP10D SKA3 ADGRG6 TBX1 RNF216 GDPD3 HSD11B1L DNA2 SLC35G4 SPATA31F3 SLC39A4 PCMTD1 PRAM1
Column: CCR3-10-e05339-s001.xlsx-Feuil1-Unnamed_10
Caption: The full list of the identified variants is in the (Table **S1**)  Supplementary Material  Click here for additional data file

Genes (90): PI4KA NOTCH4 ZNF343 ALG8 PHLPP1 CRLF1 TERF1 OR3A1 COL16A1 MTCH2 FUS ZSCAN10 DNA2 IRF2BPL UPK1B ATP13A5 RNF225 ZNF467 ATRN PCARE RPL14 NUBP2 HSD11B1L EDN2 SKA3 CFTR SGIP1 ZNF492 AURKB ASB10 PKM SLC41A3 SCG5 TRIM7 CLEC12A ZNF534 DDX1 ASPN WDR87 GNL3 VPS35L BCAR1 EPHA5 KCTD1 SLC39A4 GBP7 ADGRG6 GDPD3 CRYL1 AGRN TBX1 POU4F2 TMEM67 SERPINB1 ADAMTS1 OCEL1 UROC1 RNF216 SLC22A1 EEA1 SFI1 FAM131C ARID4A LCNL1 KRT76 POLR3H CCDC61 ATP10D PRF1 VEZF1 SNAPC3 ENPEP PPP1R10 ANKRD2 FAM90A1 PCMTD1 PHLDB2 CHID1 NCOA6 SFRP2 PHF24 GGTLC2 SLC25A5 RPL3L SLC35G4 WIPF2 PLA2G4D ZNF726 XRN1 PRAM1
Column: CCR3-10-e05339-s001.xlsx-Feuil1-Unnamed_18
Caption: The full list of the identified variants is in the (Table **S1**)  Supplementary Material  Click here for additional data file

Paper: PMC8858789
